Paper: PMC8784316
Source: Rummagene, which extracts columns of genes from supplementary tables. Genes are given as human symbols even where the study used another organism, and not in the table's order.

Column: 41374_2021_Article_694.nxml--Antibody
Caption: 3 μm thickness for H&E staining and IHC. Tissue sections were stained with anti-IDH1 R13**2**  The primary antibodies used in this studyMLH1MSH2MSH6PMS2GFAPATRXK27MKi67IDH-1P16P53pHH3SynaptophysinNeuNBRAFPD1PD-L1(22C3)
Genes (9): ATRX, BRAF, CDKN2A, GFAP, MLH1, MSH2, MSH6, PMS2, TP53

Column: 41374_2021_694_MOESM1_ESM.docx-4-Gene
Caption: were found to have developed MMRD after concurrent chemotherapy and radiotherapy (CCRT) (Supplementary Tables **1**)  Supplementary Information
Genes (53): ACVR1, ALK, APC, ARID1A, ATM, ATRX, BCOR, BRAF, CBL, CDK4, CDK6, CDKN2A, CDKN2B, CDKN2C, CTNNB1, DICER1, EPHA7, ERCC2, FGFR1, GLI1, GPR101, H3-3A, IDH1, KDM6A, KIT, KRAS, MLH1, MSH2, MSH6, MTOR, NEGR1, NF1, NF2, NOTCH1, NOTCH2, NOTCH3, PDGFRA, PDZD2, PIK3CA, PMS2, PTCH2, PTEN, PTPN11, RAD51C, RB1, RET, SETD2, SMARCA2, SMARCA4, SMO, TERT, TP53, USP8

Column: 41374_2021_694_MOESM1_ESM.docx-5-Brain_tumor_panel
Caption: were found to have developed MMRD after concurrent chemotherapy and radiotherapy (CCRT) (Supplementary Tables **1**)  Supplementary Information
Genes (27): ACVR1, ADAM29, ADGRB3, ADGRG4, AIP, AKAP6, AKT1, ALK, APC, ARID1A, ARID1B, ARID2, ATM, ATOH1, ATRX, NEGR1, NF1, NF2, NOTCH1, NOTCH2, NOTCH3, NPR3, NRAS, NRL, NTRK1, NTRK2, NTRK3

Column: 41374_2021_694_MOESM1_ESM.docx-5-Brain_tumor_panel_1
Caption: were found to have developed MMRD after concurrent chemotherapy and radiotherapy (CCRT) (Supplementary Tables **1**)  Supplementary Information
Genes (8): BARD1, BCL3, BCOR, BRAF, BRCA1, BRCA2, BRIP1, OTX2

Column: 41374_2021_694_MOESM1_ESM.docx-5-Brain_tumor_panel_2
Caption: were found to have developed MMRD after concurrent chemotherapy and radiotherapy (CCRT) (Supplementary Tables **1**)  Supplementary Information
Genes (41): CBL, CCND1, CCND2, CCND3, CD300C, CD79A, CDH1, CDK12, CDK4, CDK6, CDKN1A, CDKN1B, CDKN2A, CDKN2B, CDKN2C, CHEK1, CHEK2, CIC, CREBBP, CSNK2B, CTDNEP1, CTNNB1, PALB2, PDGFRA, PDGFRB, PDZD2, PIK3CA, PMS1, PMS2, POLD1, POLE, POLQ, PPM1D, PPP2R2A, PRDM6, PRKAR1A, PRKCA, PTCH1, PTCH2, PTEN, PTPN11

Column: 41374_2021_694_MOESM1_ESM.docx-5-Brain_tumor_panel_3
Caption: were found to have developed MMRD after concurrent chemotherapy and radiotherapy (CCRT) (Supplementary Tables **1**)  Supplementary Information
Genes (16): DAXX, DDX3X, DICER1, DIDO1, DKK2, DPYD, RAD51B, RAD51C, RAD51D, RAD54L, RB1, RBM24, RELA, RET, RGPD3, ROS1

Column: 41374_2021_694_MOESM1_ESM.docx-5-Brain_tumor_panel_4
Caption: were found to have developed MMRD after concurrent chemotherapy and radiotherapy (CCRT) (Supplementary Tables **1**)  Supplementary Information
Genes (28): EGFR, EMX2, EOMES, EPHA7, ERBB2, ERCC2, ERG, ETV6, EWSR1, EYA1, EZH2, SETD2, SFRP1, SHH, SMAD2, SMAD4, SMARCA2, SMARCA4, SMARCB1, SMARCE1, SMO, SSTR2, STAG2, STAT3, STAT6, STK11, SUFU, SYNCRIP

Column: 41374_2021_694_MOESM1_ESM.docx-5-Brain_tumor_panel_5
Caption: were found to have developed MMRD after concurrent chemotherapy and radiotherapy (CCRT) (Supplementary Tables **1**)  Supplementary Information
Genes (23): ABRAXAS1, FANCA, FANCD2, FANCL, FAT1, FBXW7, FGF3, FGF4, FGF6, FGFR1, FGFR2, FGFR3, FGFR4, FLG, FUBP1, TBR1, TCF4, TERT, TNC, TP53, TRAF7, TSC1, TSC2

Column: 41374_2021_694_MOESM1_ESM.docx-5-Brain_tumor_panel_6
Caption: were found to have developed MMRD after concurrent chemotherapy and radiotherapy (CCRT) (Supplementary Tables **1**)  Supplementary Information
Genes (11): GABRA5, GAD1, GFI1, GFI1B, GLI1, GLI2, GNAS, GPR101, GSE1, UNC5D, USP8

Column: 41374_2021_694_MOESM1_ESM.docx-5-Brain_tumor_panel_7
Caption: were found to have developed MMRD after concurrent chemotherapy and radiotherapy (CCRT) (Supplementary Tables **1**)  Supplementary Information
Genes (7): H2AX, H3-3A, H3C2, H3C3, HHIP, HRAS, VHL

Column: 41374_2021_694_MOESM1_ESM.docx-5-Brain_tumor_panel_10
Caption: were found to have developed MMRD after concurrent chemotherapy and radiotherapy (CCRT) (Supplementary Tables **1**)  Supplementary Information
Genes (12): KBTBD4, KCNA1, KDM5C, KDM6A, KHDRBS2, KIT, KLF4, KMT2C, KMT2D, KRAS, ZIC1, ZMYM3

Column: 41374_2021_694_MOESM1_ESM.docx-5-Brain_tumor_panel_11
Caption: were found to have developed MMRD after concurrent chemotherapy and radiotherapy (CCRT) (Supplementary Tables **1**)  Supplementary Information
Genes (26): MAB21L2, MACF1, MAP2K1, MAP2K2, MAPK1, MAPK3, MDM2, MDM4, MED12, MEN1, MET, MLH1, MLH3, MN1, MRE11, MSH2, MSH3, MSH4, MSH5, MSH6, MTOR, MYB, MYBL1, MYC, MYCN, MYL1

Column: 41374_2021_694_MOESM1_ESM.docx-5-Brain_tumor_panel_13
Caption: were found to have developed MMRD after concurrent chemotherapy and radiotherapy (CCRT) (Supplementary Tables **1**)  Supplementary Information
Genes (27): ALK, AXL, BCOR, BRAF, CIC, DDIT3, DDX31, EGFR, ERBB4, ERG, ETV1, ETV4, EWSR1, FGFR1, FGFR2, FGFR3, FOXO1, FOXR2, FUS, GFI1, GFI1B, HMGA2, MET, MN1, MYB, NRG1, NTRK1

Column: 41374_2021_694_MOESM1_ESM.docx-5-Brain_tumor_panel_14
Caption: were found to have developed MMRD after concurrent chemotherapy and radiotherapy (CCRT) (Supplementary Tables **1**)  Supplementary Information
Genes (23): NSD2, NTRK2, NTRK3, NUTM1, PCSK5, PDGFRA, PDGFRB, PIK3CA, PKD1, PPARG, PRKCA, RAF1, RELA, RET, ROS1, SLC44A1, SS18, STAT6, TAF15, TFE3, TGFBR3, TTYH1, YAP1

Column: 41374_2021_694_MOESM1_ESM.docx-7-Gene
Caption: were found to have developed MMRD after concurrent chemotherapy and radiotherapy (CCRT) (Supplementary Tables **1**)  Supplementary Information
Genes (17): BRCA1, CDKN2A, CDKN2B, DPYD, EGFR, ERBB2, IDH1, IDH2, IRS1, MLH1, MYC, NF1, NOTCH3, PIK3R1, PTEN, RET, TP53
